Paper: PMC5637329
Source: Rummagene, which extracts columns of genes from supplementary tables. Genes are given as human symbols even where the study used another organism, and not in the table's order.

Column: 13046_2017_608_MOESM1_ESM.docx-0-Gene
Genes (6): GAPDH IL6R POLR2A SOCS3 TAP1 TAP2
